Paper: PMC11336080
Source: Rummagene, which extracts columns of genes from supplementary tables. Genes are given as human symbols even where the study used another organism, and not in the table's order.

Column: 41598_2024_70209_MOESM1_ESM.docx-1-GENE_ID
Genes (22): C1QB, C1R, C1S, C4BPA, C5, C7, C8A, CFB, CFD, CFH, CFI, CPB2, CR1, F12, F13A1, F2, KNG1, PLG, PROS1, SERPINA5, SERPINF2, VWF
